Paper: PMC9523245
Gene lists read by software from the paper's tables and supplementary files (Rummagene). Names were converted to human gene symbols, whatever the organism studied; row order is not kept.

Column: DataSheet3.XLSX-coexpression_mRNA-coexpressed_mRNAs
Caption: Click here for additional data file
Genes (249): ACSL6, ADIPOR2, AEBP2, ALDH2, AMTN, ANXA1, ARG2, ARHGAP6, ARPC3, ATP1B3, ATP5F1E, ATP5MJ, ATP6V1C2, ATP6V1E1, BACH2, BAD, BCAP31, BCAT1, BCOR, BECN2, BID, BLOC1S2, BLVRB, CCL5, CCN2, CCNC, CCT4, CD14, CD86, CD9, CDH11, CDK1, CDV3, CHCHD1, CHMP2A, CHTOP, CLDN8, CLK1, COPS9, COX17, COX4I1, COX5A, COX5B, COX6B1, COX7A2, CPT1A, CRABP2, CUTA, DENR, DHX15, DIABLO, DPCD, DRG1, DSC2, DSC3, EED, EEF1B2, EFHD1, EIF2B2, EIF3A, EIF6, ELOB, ENTPD1, ERH, ETF1, ETHE1, ETNPPL, EWSR1, EXOSC1, FABP1, FAM91A1, FBL, FBXO10, FKBP3, FUNDC2, FUS, FUT9, GALM, GATA6, GDE1, GHITM, GM2A, GNL3L, GOLM2, GON7, GPD2, GSPT1, GTF2H5, H2AZ1, H2BC5, HAVCR1, HIPK3, HSH2D, HTR1F, IAPP, IFT25, IL2RG, ILF2, INTS6L, IPO5, ITM2A, ITM2B, ITPKC, KLF4, LAMTOR2, LRRN3, LTO1, LYSET, MAK, MAP1LC3B, MCM8, MED10, MED31, MED8, MIX23, MOSPD1, MPLKIP, MPZL2, MRPL1, MRPL17, MRPL30, MRPL42, MT1A, MTMR11, MUC13, MYC, MYCN, NDUFA13, NDUFA2, NDUFA3, NDUFAF2, NDUFB3, NDUFB7, NELFE, NHERF1, NOP16, NUDC, OGA, OTUD6B, PABPC1, PAIP2, PARM1, PGAM1, PHYHD1, PLP2, PLPBP, PNO1, POLR2K, POLR3E, POLR3F, POP5, PQBP1, PRDX6, PRELID2, PSMB7, PSMC6, PTGES3, PTRH2, RAB3IL1, RACK1, RBM3, RIMKLB, RLN2, RNASEK, RNF128, ROMO1, RPL10A, RPL11, RPL13, RPL18, RPL18A, RPL19, RPL21, RPL24, RPL26, RPL27, RPL27A, RPL29, RPL31, RPL34, RPL38, RPL39, RPL4, RPL7L1, RPL9, RPLP1, RPLP2, RPS11, RPS12, RPS13, RPS16, RPS17, RPS18, RPS19, RPS21, RPS23, RPS26, RPS3A, RPS4X, RPS5, RPS6, RPS8, RPS9, RSL24D1, S100A10, S100A14, SAR1A, SELENOS, SGK1, SH2D1A, SHOC2, SLC34A2, SLC6A8, SNF8, SNU13, SORD, SPCS3, SPO11, SRA1, SRSF6, STATH, SYCP3, TAC1, TCEAL8, TDG, TFAP2C, TFB2M, TIMM50, TIMM8A, TMED2, TMEM126A, TMSB10, TMSB15A, TNNI3, TOMM20, TOMM22, TPM3, TRIR, TUBB, UBTFL1, UBXN7, UQCRC2, VAMP8, VCP, VDAC2, VIM, XPNPEP2, ZNF114, ZNF622
